Source: Rummagene, which extracts columns of genes from supplementary tables. Genes are given as human symbols even where the study used another organism, and not in the table's order.

Genes (951): MME MEOX1 CYP8B1 RHBDL3 NFAM1 ZNF385A KCNJ9 C8B LAMP5 MEOX2 RRM2 PCP4L1 ESPN NEUROD1 SNCB CRB1 CRABP1 CD37 PACSIN1 MELK CSPG5 APOBEC3G LIME1 EGF COL1A2 TOX3 SPARC TRIM36 BICDL1 DSC3 DLGAP5 AIFM2 LVRN CD96 PI16 HPCA MMP9 GRAMD1B HBM TP63 STEAP1 SLC1A7 SYT1 RDH8 NRSN1 GRIA2 IKZF3 NPR1 RHO CABP5 FXYD5 PRG2 GRM1 LSAMP GPM6A PTPN6 RIMS2 SELPLG GPIHBP1 COL6A3 TMEM154 PLCD4 GYPC RGS9BP DRD1 ANKRD33B CAT TMC8 NDC80 FGG RP1 TRAT1 STX11 CDHR1 IGSF9 DNAH2 ZIC1 SSX2IP DOK1 TIMP4 RUNX3 NLRC5 PSMB8 FAM161A LHFPL3 GHR LRRC8C MGARP GRIK1 TNMD LHX2 CSF2RA GRK1 PMAIP1 LRIT2 B2M KRT15 GABRA3 GSG1 CD247 RGS9 COL17A1 ATP8A2 PCOLCE2 SLC12A5 SULF1 VSTM2B BPIFB4 IL2RA AP3B2 AMBP PRCD ELSPBP1 GAD1 KRT6A FAH KRT3 PI3 NDP GRIA1 NR2E3 COL8A2 SEZ6 SCNN1B PLK3 LRTM1 PPM1E PTGER4 IL27RA ZNF536 TMEM108 CNGA1 S100A4 CCNB2 GPR65 COL3A1 KNG1 CNTNAP4 AMER3 VNN1 RPH3A NCF4 SERPINB3 MFNG MYBPC1 KYNU TAGLN3 BST1 KCNJ13 FGR RDH10 ANKRD37 PLEKHB1 TMEM237 PPARG PCK1 LRP2 REEP6 SP110 LUM EPSTI1 BCL11B AKR1C2 TMEM145 BANK1 GNGT2 CLEC4F MASP2 PCBP4 BUB1 PDZK1IP1 SIX3 UNC13C GPR183 MEGF10 FST SKAP1 CA2 KRT6C ATP6V1G2 ALAS2 SLC39A12 NRL LIPE CEND1 ORM1 PRSS35 SCRT1 CSF2RB ONECUT2 AQP4 IL1RN STAT5A TOP2A CD36 NPVF TRAF3IP3 ARMC9 MARCHF1 CTSW KRT4 SERINC4 ASTN1 ADCY1 G0S2 ANGPTL2 FGB OLFM4 TCEAL5 OPN1LW TNR CACNA2D4 TCEAL2 SYP BPIFA1 GZMA SEC14L2 SFN JAML PSD TMEM215 NECTIN4 ARHGDIB UNC119 CFAP91 TNS4 SLC6A14 OLFM3 OVCH2 IGLL5 PMEL ARID5A RBP4 AHSP PCED1B SPINK1 CTSG RHOH MTCL1 PSMB9 DIRAS2 CACNG2 APOA2 ZAP70 WIF1 GABRE RLBP1 SAA2 CCR7 SYNPR KCNC2 PLIN1 APBB1IP VSX1 DENND2D ITK ESRRB NRG3 RDH12 TRIM21 PARP15 FABP7 PLEK GABRG3 NSG2 APOB KRT5 TENT5C FAIM2 CD3D MKI67 SLN PRPH2 ADRB2 PDE2A ATRNL1 KRT13 EVI2B HFE LAT COL1A1 CRP MUC21 FCMR MYO3B CARD16 ACADL ANXA2 UCP2 BTNL9 CHRNA3 AQP7 HOXB2 GABRR2 CCDC80 CYP3A5 APCS LNP1 CACNA1F CXCR4 RHOG NMI TRH ABCB11 LOXL2 CFAP65 STRA6 HOXB3 RS1 DDC USH1C LGALS1 ANGPTL3 SNAP91 ELF1 PDC TCF7 HLA-F IL16 SNAP25 PCBP3 TMEM196 CYP4A11 SCN4A CLMP STAC2 NTNG1 LCP1 CRB2 OPN1SW FCGR3B ASPA CD53 CRTAC1 UBAP1L KRT6B HBB NR2E1 PPP1R1A MCUB PARVG COL12A1 ST18 MYBL2 TNFRSF25 FABP4 DSG3 HBD STRIP2 CPNE6 NEFM ASPM BTK SH2D1A PRKAR2B CCDC181 SIRPB1 SLC8A3 CD6 ANKRD36B HBA2 RD3 CD79A ATP13A4 ILDR2 LAIR1 PRTG PSD2 KCNJ10 EHD2 SCEL IRF1 ITIH3 SPOCK3 ITGAL ADGRV1 LSP1 SLAMF7 ANO3 POSTN INA IMPG1 PIWIL1 CDK5R2 CDH12 TRMT9B MYO7A KCNJ15 PDE6B RUNDC3A ABCG8 GABRG2 PPEF2 CNDP1 MYT1 AADAC PTPRC TESPA1 RNF125 GPD1 CLUL1 SERPINB5 ELMOD1 GLB1L2 SPRR2A STAT4 PCARE ACSM5 OASL ABCG5 SPINK5 CD3E FZD4 COL10A1 PIK3IP1 FSTL5 SLC17A7 DNAH7 EML6 GNGT1 MMP13 LRTM2 TNFSF8 CPLX3 PTPRCAP CIDEC SLC4A10 HSH2D CERKL LOX GRIA4 TACC3 AIPL1 GIMAP7 PTH2R CCL20 ICAM3 RORB CASP1 RAC2 AOC3 C16orf54 LIX1 DMBT1 PPFIA2 IKZF1 NCKAP1L PKLR FUT3 SELENBP1 CAMK4 STXBP5L NEURL1 CPLX4 KLB ITIH1 PHYHIPL CD2 MYD88 PCDH15 GPM6B ANKRD33 NCF2 KRT76 RRH MGST1 ECM2 HLA-DRB5 PAK5 PTPN7 CALML3 SH3BGRL3 NIM1K SP100 GFAP CDKN2B GPR12 HCN1 MAB21L1 FAM169A STK35 GIMAP2 ZC3H12A SEMA7A UGT1A9 CALB1 CTNNA2 RBP1 CST1 KCNH8 EML5 ITIH5 BHMT2 SHROOM2 SBSN CPA3 ICOS CORO1A UNC80 ITGB7 MPP4 FRZB PRTN3 SV2B IL2RB GUCY2F NABP1 CLVS2 TAL1 SLC6A6 PROM1 IGSF6 NR4A2 LYPD3 CA10 SGIP1 DNAH17 CCSER1 CST7 CCDC13 ADH1B AGTR1 CPXM1 STK17A CCN5 KLF8 LEP SRPX2 DOK2 LRIT1 GNG3 STMN4 SERPINC1 OMG CYTIP COL4A2 VSTM2A CD84 CRNN ADAM12 GLYAT RCVRN PENK COL4A1 LTB ANGPTL7 RSKR SEPTIN4 SAG SLC4A1 FCN1 PRF1 ANO2 SBSPON PPP2R2B GPR85 IRF8 GRIK3 SCGB3A2 CADPS RTBDN TTR MIF RBP3 MINAR1 ABCA7 TAGAP ECEL1 CDKL2 CATSPER2 SLC4A5 MEGF11 ALB ZNF385B ADAMTS5 LBHD1 NFE2 ITGAX PIK3R5 DOCK11 HES1 RASSF5 KRT14 CHRNA4 PAQR4 UGT1A1 FAM135B DGKA ACSL6 PDE3B MYT1L FNDC1 GYG2 NFKBIA KCNV2 PRDM1 CCDC136 LRAT RAX GNAT1 CADM1 MDGA2 TMEM131L GABRG1 S100A14 HSD17B13 CAVIN1 CD248 INS IRAG2 SRRM3 TIGD4 SLC7A14 JUNB SAMD9 LAD1 ADIPOQ WDR17 FRMPD1 PDE6C SCAMP5 NEFL MCAM ANPEP SORCS1 PLCH2 MSI1 FBP1 COL2A1 PKD1L2 SASH3 STK17B ELOVL4 IL10RA FKBP11 NTNG2 PTPN22 TFAP2A LIPG CHD5 ARHGAP15 SVOP RPE65 COL28A1 CASZ1 LGALS12 KCNJ14 SERPINB13 SLC1A2 CES1 LEF1 GRM5 DAPP1 PRSS2 DPT CASP8 RBP7 TFAP2B KRT16 CXCL8 MT3 ACAP1 BEST1 STK26 PEX5L GPR158 NPY1R CRHBP MMP19 GBP6 CSF3R SAA1 ITGB8 AGXT MYO3A SOX8 FGA PLAC8 TRPM1 GNAT2 RAB3A SPN BMPR1B GBP5 EPHA10 SLC6A15 AREG RGR DLGAP2 ARR3 SYT9 CFAP47 CASP4 CDC20 ABCG4 MLXIPL HRG CABP4 NETO1 ALDOB LTF C4BPA SLITRK2 S100A2 ASPN TBC1D10C RPGRIP1 PLEKHG6 COL4A3 PTPN13 ANXA1 CLCA2 HLA-DQB2 STX3 SAMD15 DEFB119 ATP2B3 TSC22D3 DSCAM VGLL3 LAPTM5 FYB1 CAV1 ENO2 LYZ EFR3B EPHA5 LGALSL VSX2 PIK3CG TRARG1 KANK4 DAPL1 COL22A1 SLC24A2 PDE6H GPR37L1 PFKFB1 SP140L MX2 SLC17A6 SCN1A SLITRK1 HKDC1 ARHGAP30 NGFR MFAP5 GNG13 CYB5R2 DSCAML1 RP1L1 DUSP2 GUCA1B ELOVL2 TAFA3 GNB3 IFIT2 PTGER3 ARL4D OSBP2 MZB1 THRSP SPTBN5 KCNB1 SLC24A1 TULP1 OTX2 SCD5 CACNA1G RGS2 RETSAT SPRR3 IL32 CRX P2RY8 SV2C SAMD11 GMFG SAMD7 RAD54B TLCD5 DPYSL5 CD69 ISG20 GUCA1C MYO1G NEUROD4 ZMYND19 PROC RAB41 ASIC2 GPR37 FN1 NMB ST6GALNAC2 RASAL3 CTSE NFASC ISG15 RGS7 GNLY SCD NRXN3 MFAP3L IKBKE BMP7 BCL2A1 AURKB GABRR1 GPR137C CLEC2B LRIT3 NKX2-1 AKR1C3 TNFSF10 LIMD2 IGSF11 CHRNB2 GABRA1 TNFAIP3 ACVR1C KCNC1 CLEC2D PDE6A ARHGAP25 CIDEA KLHDC8A CSTA APOL6 RASSF2 OPCML DOCK2 MAK RAX2 DCST2 PADI2 DLG4 AHSG ATP1B2 MBNL3 CNTN4 ABHD12B FGD3 SLC19A3 IL7R BIRC3 DNER C8A SLC16A6 BIN2 FMN1 EPB42 CDKN2C IL2RG NDNF ROM1 BOK SELL COL15A1 TYRP1 CAMSAP1 LRRC4C ADAMTS2 NKG7 KRT1 MOK CP LCP2 NEFH SRRM4 PTTG1 H4C3 MAP2 GUCY2D ADARB2 FABP1 ITGB2 TLCD3B CTSS SEMA3G SLITRK6 CD52 DGAT2 ACACB SH3GL2 GRM6 FRMPD2 EYS CD48 CD5 RELB CD28 PLAAT5 ADRA2A REG3A LAMA4 MS4A1 HLA-B HYDIN AMER2 SPRR1B CACNG3 GJB2 LCK RBM38 CMTM7 TNFAIP8 CD300LG MYO1F NXNL1 PVALB RIMS1 FBLN2 PDE6G RGS10 CNGB1 ARHGAP9 DNAJC6 TBX15 SLC1A5 COL5A2 HBA1 ABCA4 CELF3 MMD CEBPA SLC24A4 HCAR2 SMIM24 GUCA1A TRPM3 BPIFB1 HCST P2RY10 VAT1L PLIN4 IMPG2 GPR179 CA1 PNPLA2 TRIM9 ADA CCL5 CNGB3 CHIT1 GPAM NLRP1 PCP4 MGLL DOK6 USH2A
Column: ACEL-20-e13280-s008.xlsx-Table_S5_Related_to_Fig_3-Unnamed_3; ACEL-20-e13280-s008.xlsx-Table_S6_Related_to_Fig_S6-Unnamed_7
Caption: distribution of total counts among samples, which we used to remove low‐expressing samples (Figure **S1**)  Tables S1 and S12  Click here for additional data file

Genes (91): A2ML1 HHLA2 DSC3 KRT13 LTF TP63 TENM2 HLA-DQB2 CYP1A1 CXCL6 HPGD HP RPS4Y1 GJB6 KRT14 GSTM1 CLCA2 AZGP1 CXCL2 PCSK2 HLA-DQA2 S100P PI3 CXCL8 FCGR3B CXCL10 ALDH3A1 KRT6A MSLN KDM5D HMGA2 CHI3L1 FOSB UTY HBB NLRP2 UPK1B OLFM4 GPX2 CRLF1 DDX3Y VIL1 EREG SERPINB5 AKR1C2 RHCG HBA2 DSG3 ALB NEFL SLC1A7 CALCA MUC13 GNLY PRAME KRT17 MUC5B IL33R CALML3 KRT5 USP9Y KRT16 PGC PKP1 CXCL5 TRIM29 S100A2 SACK1B HSPA6 KRT23 FAT2 NTS EIF1AY CYP4F11 SERPINB2 S100A8 HBA1 SAA1 KIF1A WDR72 ZFY AKR1B10 FGG EEF1A2 PCK1 ADH1B SERPINB13 FGB KRT1 S100A9 SERPINE1
Column: ACEL-20-e13280-s008.xlsx-Table_S5_Related_to_Fig_3-Unnamed_5
Caption: distribution of total counts among samples, which we used to remove low‐expressing samples (Figure **S1**)  Tables S1 and S12  Click here for additional data file

Genes (89): CYTIP TRARG1 CD28 G0S2 SH2D1A CD3E CD69 ORM1 CIDEC KRT1 CST7 KRT3 HBD ALAS2 PFKFB1 KRT13 KRT6A SKAP1 HBB MS4A1 TNMD ZAP70 TBC1D10C BPIFA1 PTPRCAP P2RY8 SBSN CD48 KRT6C KLB CD96 ICOS CRNN PTPN7 SPRR2A LCK IL2RB RPE65 CD52 KRT16 DGAT2 SELL HBA1 GNLY EPB42 HBA2 KRT4 ARHGAP15 CTSG ADIPOQ SPRR3 OASL ITK KRT6B CIDEA LEP IL7R TRAT1 MME DSG3 CD247 LTB SPRR1B FABP4 CXCR4 GZMA LVRN PLIN1 RHOH BPIFB4 KRT76 CTSW TRAF3IP3 TNFSF8 KRT14 CCL5 PLIN4 FCMR P2RY10 HBM IL2RG GPD1 CCR7 AHSP CD6 THRSP GLYAT CD3D CD2
Column: ACEL-20-e13280-s008.xlsx-Table_S5_Related_to_Fig_3-Unnamed_7
Caption: distribution of total counts among samples, which we used to remove low‐expressing samples (Figure **S1**)  Tables S1 and S12  Click here for additional data file

Genes (552): ADH1B CACNG4 HBA2 L1TD1 CXCL14 CACNA1E CHI3L2 ALB CREG2 PGCKA1 AK5 CD109 MACF1 HBB NOXA1 ECRG4 ERICH3 RGS7BP MET WDR72 SLC1A7 CA3 ZNF365 SCD NLRP2 GSTA1 LRRN1 GAD1 PALLD ASPN AKR1C3 ADGRF1 PAX8 FABP7 HFE S100A9 PENK CXCL13 RASSF6 KRT13 BPIFA1 RTN4RL2 COL2A1 CEMIP IGF2BP1 GNG4 SOCS3 GABRP ISG15 PRSS2 STUM CALML3 CYP1A1 HP CPS1 SOX11 FGFR3 KIF1A CNTN1 UGT8 UGT2B4 TEKT1 IDO1 KLK6 KYNU SPINK5 DCDC2 JAKMIP3 CCDC141 APOL4 ADH7 C16orf89 SLC39A4 PCDH19 CYP3A5 SBSN ATP1A2 GAP43 PEBP4 PI15 SGMS2 EPHA1 COL1A1 GABRB3 SLC34A2 GALNT5 PKP1 HMGCS2 CHGA ABCG2 HLA-DRB5 RASD1 TNNT3 CDHR4 TREM1 GRIA1 PDIA2 SMOC1 MTTP SFRP4 STXBP5L AKR7A3 MT1G HLA-DQA1 HPCAL4 DTHD1 MSMB MMP17 GABBR2 MME KRT6B IGSF9B CYP4F11 CTSE TRIM58 LRP2 B4GALNT4 FST UBE2C G0S2 UPK1B USP9Y CLDN6 CLCA2 DOC2A SERPINB3 DNER RIMS4 SLC51A HILPDA FAXDC2 LCN2 ALDH1L1 EEF1A2 CA10 RELN SERPINA3 INA BMP7 MELTF CXCL9 FOS PTGDS C1QB ZIC1 FOXQ1 MRAP2 CHTF18 NTS CADM2 HHLA2 TM4SF4 SERPINB13 CA4 MRC1 S100A1 AQP4 CACNA1B CCDC85B ZBTB16 SNCG NEFL IGFBP3 PPP1R1B FGG RAB3B CRABP1 CST1 CHRNA3 INHBA ORM1 ADIPOQ SPAG6 FGL1 MMP9 MUC16 AKR1C1 CCL20 KCNJ15 EGF TRDN C4BPA CCNB2 C11orf96 MEGF10 DSG3 RPS4Y1 CTNND2 IGSF11 THNSL2 TBX15 PNMA3 SLCO4A1 IER3 KRT6A MYOM3 SCN2A SPP1 PCK1 KCNS1 UTY SPINK1 SPHK1 SLC29A4 SLC5A9 CYP1B1 RECQL4 RET CX3CR1 ATF3 C2 PNCK CXCL5 ATRNL1 KRT1 DES KRT14 MKI67 MATK EYA4 MUC3A MSR1 BRINP1 FGF2 SERPINB2 KRT15 TNC ENKUR CYP2B6 BCAS1 FAM167A LTB UBD SYT4 HSPA6 IL1B PTPRZ1 DDN CDA NPPA EREG CPXM1 CXCL17 SLC5A1 CNGB1 CYP24A1 CAPN8 PGC SERPINE1 MYBPC1 CACNA1I PPM1E L1CAM CXCL2 CD36 VNN1 KCNE4 GNLY SLC6A15 CERKL B3GALT2 HLA-DQB2 DNAI2 OLFM4 CLDN18 MAP7D2 RASL11B VTCN1 LGI3 CFI TNFRSF11B POF1B SERPINB5 SAA1 TFF3 AQP5 OCLN BEX1 SHISA9 GZMA ADM FAT1 CA14 VWA3A TLR3 GDA MUC4 STAC2 FSCN1 ETNPPL SYT13 PPP2R2C FUT9 KLK10 KCNH3 PRG4 FGB STC1 ANGPT2 CLDN2 CNTNAP2 GJB6 CXCL6 CLIC6 OMD PLN VSTM2L MXRA5 CPLX2 EGR2 DDC PAEP LIPH CFTR COL9A1 ARMC3 F5 TUBB4A CP EPHA10 LYZ MUC5AC TMC5 TNNT1 MLC1 AADAC SCGB1A1 TRIM29 MYBL2 ATP13A4 IGFBP5 EIF1AY AMBP ERN2 DUOX2 FYB2 SLC7A11 TMEM59L LRRN3 KRT16 PIGR LRRC15 GRP ADGRB1 CEACAM6 DNAH17 RRM2 HSD17B13 DDR2 AMPH RIMS2 ADAM23 SOX2 KANK4 BPIFB1 PI3 SFTPA1 SECTM1 TRPM8 RTKN2 FKBP5 IGLL5 GSTM1 NPPB ATP10B COMP COL22A1 RGMA RHCG SLCO1A2 STMN2 PCP4 DNAH6 WIF1 NDUFS7 CEACAM5 PRSS12 METRN PLIN1 HS6ST3 GREM1 SFTPB ADAM12 FNIP2 UNC80 SCGB3A1 PCSK9 LRFN4 ANGPTL7 VIT TOX3 C6 FBN3 TSPAN11 SV2C PCSK1N FAM81B KLK7 KCNK5 GPRC5A STRA6 MMP13 CLU MMP10 MS4A1 PTHLH LIF DNAH2 AQP3 RARRES1 CALCA COL6A3 CCL2 SAA2 CALB2 CCL18 NPTX2 PPP4R4 NPTX1 ZIC5 FGA SYT2 DLK1 DNAH3 SFTPC C1orf116 CCL5 SACK1A EYA1 IL1RN UCHL1 SLAMF7 ELAPOR1 SMIM24 PTH2R PRAME SPON2 S100A12 KCNQ5 MYOCD CA2 FBN2 MYH11 CRIPTO SFTA2 CILP SPRR2A CFAP126 COL25A1 CDT1 SCGB3A2 RBP4 PROC GRIK2 IGF2BP3 MMP12 OGDHL CDHR3 SACK1B RTN4R SELENOP LEP TMPRSS3 PSAT1 SPRR1B CLDN5 CDH12 SIRPB1 SPOCK3 MYO3A SLC14A1 MSLN DDX3Y KCNT1 DAPL1 PTX3 PLEKHS1 PROM1 CFD ST6GAL2 CAVIN2 TMEM150C CDO1 STEAP4 PSCA BHMT2 APLNR SYT12 ITK ANLN RAMP1 TSPAN8 IL33R KRT6C PTPRT KLK11 SPRR3 KRT17 MLXIPL GABRA3 KRT23 AGT VSNL1 LTF IGFBP2 S100A8 EPHA7 ZNF385B FNDC1 ATP6V1B1 TRAPPC5 MMP1 SH2D5 HGD ITPKA CCDC78 GPX2 KRT5 NKG7 COL28A1 RYR3 DMBT1 KCNH2 VIL1 ZBBX ALDH3A1 ELFN2 CYP4B1 TMEM119 MYO3B DPP10 SCEL GREM2 ABCA13 KDM5D HLA-DQB1 CLDN3 CIDEC SUSD4 XK SLC26A9 ZFY FCN1 CTSV PRSS3 KLHDC7A CFAP73 SEMA3E KRT4 DSC3 SFTPA2 CHST9
Column: ACEL-20-e13280-s008.xlsx-Table_S5_Related_to_Fig_3-Unnamed_9; ACEL-20-e13280-s008.xlsx-Table_S10_Related_to_Fig_S2-Unnamed_6
Caption: distribution of total counts among samples, which we used to remove low‐expressing samples (Figure **S1**)  Tables S1 and S12  Click here for additional data file

Genes (470): KRT4 BMP7 MFAP3L C16orf54 MKI67 HSH2D IKZF3 CP CDKN2B RGS7 SCGB3A2 NABP1 PSMB8 OLFM3 TNMD FRMPD2 SLC8A3 SNCB ZAP70 DLG4 UBAP1L ANKRD33 PLEKHG6 TMEM215 CD300LG MX2 DNAH7 SCN1A ATP2B3 FABP7 CYP8B1 CARD16 C8B RAB41 PTGER3 RASSF5 LAD1 CSPG5 PRSS2 KANK4 ADRB2 C8A BPIFB4 LIX1 MAB21L1 GNB3 MME TMEM154 ABCA7 CACNA2D4 PDE6C GPD1 SCRT1 VSTM2B TTR COL4A2 ESRRB SNAP91 ELMOD1 ELF1 PLEK NRSN1 ATP8A2 MCUB CD84 MCAM ANXA1 SEC14L2 IGLL5 SPINK5 MOK C4BPA FABP4 LGALSL RUNX3 LIMD2 TCEAL2 ARHGAP15 FUT3 NKG7 NEURL1 GABRR1 P2RY8 ABCG8 CHRNA4 COL6A3 APOA2 GBP6 PAQR4 LEF1 GUCA1C CAMK4 PDE2A PIWIL1 RRM2 RPH3A PTTG1 DOCK2 PCDH15 NKX2-1 VSX2 TLCD3B RP1 FRZB IGSF11 IRAG2 KYNU CABP5 COL22A1 CALB1 GRIA4 DPT DAPP1 KRT14 NFASC AQP4 NCKAP1L BIRC3 NPR1 CRX ACACB ABCG4 TNR CFAP47 CD2 NXNL1 AGTR1 SERPINB13 PRF1 KRT6B RASAL3 CCN5 SLC4A1 PMAIP1 CD5 SLITRK1 ITGB2 GFAP CORO1A SPARC LCK SLC17A6 CCDC80 ZIC1 SERINC4 PLAAT5 STMN4 MYO3A CACNA1G GNGT1 TAL1 S100A4 CLVS2 LRIT1 ANKRD36B OPN1SW CLEC4F CRHBP LTB HES1 LNP1 GNG13 FYB1 ENO2 SLC39A12 NLRP1 NR4A2 CPLX3 FNDC1 TRH ADARB2 CD37 ADH1B CACNG2 JUNB MT3 CELF3 PDE6H PTPN6 SLC6A14 PPEF2 PCP4L1 LVRN MLXIPL GAD1 ACSL6 TSC22D3 CDKN2C DNAJC6 TIMP4 CYTIP SORCS1 RAX2 ASPN NR2E1 SH3BGRL3 APOL6 IL2RG FMN1 GPR37L1 KRT5 SLC6A15 PDC LYZ GRM6 ZNF536 AIPL1 PKD1L2 TRARG1 FN1 RBP7 SCEL CD247 SLITRK6 MASP2 MFNG CRNN EVI2B CSF2RA LOXL2 ADAMTS2 LHFPL3 SLN PCED1B GABRG2 CDH12 SPRR1B HBB TAFA3 CRTAC1 PRPH2 RP1L1 HBM CHD5 GUCA1A SYNPR SERPINB3 MMP13 RBM38 AGXT ONECUT2 PROC PLAC8 RETSAT ITIH5 DNER AMER2 AHSG KRT13 BIN2 SPINK1 CFAP65 NFAM1 FGB CPLX4 SYT9 KCNB1 DRD1 IL7R CPA3 PTPN22 ELSPBP1 GPR179 DOK6 RGS9BP EHD2 PPM1E CD36 NECTIN4 OASL KRT1 RORB HPCA PLIN4 CNGB1 DIRAS2 MAK MYBPC1 PAK5 GRK1 TRAF3IP3 KCNJ9 AADAC RLBP1 LRIT2 ABCA4 KLB RASSF2 IL2RA IGSF9 H4C3 PRKAR2B LRP2 UGT1A1 DDC KLF8 DMBT1 HLA-DRB5 COL3A1 MIF RPGRIP1 MDGA2 ITGAX CXCR4 MYO7A MEOX2 SERPINB5 NRXN3 SGIP1 CYP4A11 GABRG1 P2RY10 CNTNAP4 NIM1K NEFH ZNF385B PSD2 CTSG BPIFA1 GNAT2 TESPA1 DEFB119 CNTN4 FXYD5 NEFL CIDEC INS STX11 MYO1G APOBEC3G LRTM2 RNF125 GPM6A PHYHIPL RD3 PARVG FBLN2 CD52 EPHA5 KRT6C LEP PTPRCAP HLA-B HCST CD48 GMFG ADAM12 OSBP2 IFIT2 SEPTIN4 NSG2 GUCY2F OPCML RBP3 NEUROD1 GPR65 GRIA2 KCNC2 IL2RB MMD PRDM1 RDH8 RS1 PPARG SAG REG3A STRIP2 BTNL9 CACNG3 IRF1 RHOH KRT76 SIX3 CTSW FGG HRG SELPLG DPYSL5 UNC13C STAT4 KRT16 PI16 AMER3 CST1 OTX2 CHRNA3 UNC119 CRP RHO SLC24A1 CD79A GIMAP2 SV2B CSF3R KCNJ13 HOXB2 NPVF LRRC4C GABRA3 TBX15 ECEL1 NRG3 BPIFB1 CSF2RB HLA-F SCN4A RELB CLEC2B TRAT1 SAMD7 ARHGDIB CALML3 EPB42 SLC1A5 FRMPD1 S100A14 DGKA IMPG2 SFN KCNH8 WIF1 IL27RA NDC80 SAA2 IL32 GNGT2 KCNJ15 RAD54B GPR12 GABRE SASH3 TOP2A RHBDL3 ABCG5 CDHR1 HCN1 CA2 CES1 MYT1L SCNN1B FCMR DCST2 DNAH2 CD53 CDK5R2 IKZF1 STAT5A IKBKE OVCH2 COL1A1 RIMS2 KRT3 STXBP5L HFE GLB1L2 CPNE6 TFAP2B LIPG MUC21 ASTN1 TNFSF8 PDE6A ANO3 SELL ADRA2A PRTG TRMT9B MYO3B HKDC1 LIME1
Column: ACEL-20-e13280-s008.xlsx-Table_S5_Related_to_Fig_3-Unnamed_10
Caption: distribution of total counts among samples, which we used to remove low‐expressing samples (Figure **S1**)  Tables S1 and S12  Click here for additional data file

Genes (80): SPINK5 FGG SERPINB13 DNER MLXIPL KRT4 ZNF385B GABRA3 LRP2 KANK4 CA2 MYO3B CHRNA3 SCEL WIF1 SERPINB5 CST1 DMBT1 TBX15 FGB NKG7 FNDC1 IGSF11 SAA2 LEP DNAH2 COL6A3 KCNJ15 LTB COL22A1 KRT6C SERPINB3 MYO3A SPINK1 STXBP5L PRSS2 AADAC MME NEFL ADH1B PPM1E SCGB3A2 RIMS2 HFE MMP13 CD36 AQP4 HBB KRT13 KYNU C4BPA CALML3 RRM2 FABP7 BMP7 CNGB1 SPRR1B GAD1 KRT14 ZIC1 BPIFA1 CIDEC KRT16 COL1A1 SLC6A15 MKI67 LYZ PROC CDH12 ASPN IGLL5 BPIFB1 KRT6B KRT1 ADAM12 HLA-DRB5 MYBPC1 KRT5 DDC CP
Column: ACEL-20-e13280-s008.xlsx-Table_S5_Related_to_Fig_3-Unnamed_11
Caption: distribution of total counts among samples, which we used to remove low‐expressing samples (Figure **S1**)  Tables S1 and S12  Click here for additional data file

Genes (90): PRAME SERPINB13 RPS4Y1 KIF1A GNLY SAA1 GSTM1 S100A2 KRT23 HBA1 AZGP1 S100A8 FGG ADH1B S100A9 CALML3 S100P FGB FOSB DSC3 WDR72 FAT2 CYP4F11 KDM5D NEFL CLCA2 KRT14 CXCL2 CHI3L1 GJB6 CRLF1 PI3 HBA2 KRT16 HHLA2 KRT1 CXCL10 KRT17 USP9Y EEF1A2 HBB FCGR3B PKP1 HMGA2 MUC5B MUC13 IL33R TRIM29 KRT13 CXCL6 OLFM4 CYP1A1 AKR1C2 TP63 SACK1B AKR1B10 HP UPK1B ALB HLA-DQA2 CXCL5 KRT6A HLA-DQB2 NTS DSG3 CXCL8 PGC HPGD UTY GPX2 SERPINE1 EREG SERPINB2 SERPINB5 KRT5 HSPA6 PCK1 ZFY VIL1 TENM2 RHCG MSLN NLRP2 CALCA A2ML1 DDX3Y SLC1A7 EIF1AY PCSK2 ALDH3A1
Column: ACEL-20-e13280-s008.xlsx-Table_S5_Related_to_Fig_3-Unnamed_12
Caption: distribution of total counts among samples, which we used to remove low‐expressing samples (Figure **S1**)  Tables S1 and S12  Click here for additional data file

Genes (85): SBSN OASL KRT1 SELL GPD1 FABP4 KRT3 KRT6A CXCR4 PLIN1 CD28 BPIFA1 CD96 G0S2 PFKFB1 ORM1 BPIFB4 CCR7 TNMD P2RY10 IL7R CD48 CD2 CTSG DGAT2 HBA2 LTB LVRN PTPN7 MME CD6 MS4A1 CD247 KRT6B KRT6C HBA1 SPRR1B CST7 TRAF3IP3 ICOS ADIPOQ CTSW RHOH SH2D1A ZAP70 TNFSF8 CCL5 GZMA TBC1D10C CD69 IL2RB TRAT1 LCK P2RY8 EPB42 CIDEC HBD KRT16 CD3D KRT4 KRT76 KRT14 KLB CRNN CYTIP HBB DSG3 RPE65 ITK GLYAT TRARG1 CIDEA KRT13 PLIN4 ALAS2 THRSP GNLY SPRR3 SKAP1 CD3E LEP IL2RG HBM SPRR2A ARHGAP15
Column: ACEL-20-e13280-s008.xlsx-Table_S5_Related_to_Fig_3-Unnamed_13
Caption: distribution of total counts among samples, which we used to remove low‐expressing samples (Figure **S1**)  Tables S1 and S12  Click here for additional data file

Genes (10): KRT1 KRT13 KRT14 HBB HBA1 HBA2 GNLY KRT6A DSG3 KRT16
Column: ACEL-20-e13280-s008.xlsx-Table_S5_Related_to_Fig_3-Unnamed_14
Caption: distribution of total counts among samples, which we used to remove low‐expressing samples (Figure **S1**)  Tables S1 and S12  Click here for additional data file

Genes (5): KRT1 KRT16 KRT14 HBB KRT13
Column: ACEL-20-e13280-s008.xlsx-Table_S5_Related_to_Fig_3-Unnamed_15
Caption: distribution of total counts among samples, which we used to remove low‐expressing samples (Figure **S1**)  Tables S1 and S12  Click here for additional data file

Genes (945): JUNB SMIM24 GRM1 MMP19 TAGAP FKBP11 ADARB2 SLC8A3 PNPLA2 RGS9 DLGAP2 PHYHIPL P2RY10 VSX1 ARHGDIB LRP2 MCAM PPP2R2B ZIC1 VNN1 CLEC2B TAFA3 ITGB8 DCST2 STK17B GABRA1 NKG7 TNFAIP3 TNFSF10 AQP7 NIM1K DPT VGLL3 BMPR1B RGS10 LGALS12 SFN CD84 PTPN22 CD247 SPOCK3 SLC7A14 MCUB S100A14 DEFB119 NFKBIA CASP4 SLITRK1 APBB1IP CDK5R2 CXCR4 CCL20 TRMT9B NDNF LRAT TTR NPR1 CDHR1 PMAIP1 LEF1 SNAP25 MGST1 BPIFB1 SEMA7A GUCA1C GRIK1 HCAR2 NPY1R KCNJ14 TACC3 ADIPOQ LUM NR2E1 REEP6 SYT9 GPR137C MYO1F RUNDC3A P2RY8 CADM1 TNFSF8 COL4A2 NTNG1 MOK PTH2R NMI PRSS35 OVCH2 OSBP2 NRXN3 MEOX1 SCRT1 NMB DOCK2 ABCG5 CORO1A CNTNAP4 ASPN ICAM3 SERINC4 CXCL8 LCP2 TBX15 ACSL6 CACNG2 FAM135B S100A2 NDP RGS9BP CPXM1 CACNG3 SVOP CRB1 ANO3 STRIP2 CACNA1F PLIN1 KCNB1 ELMOD1 CNDP1 MARCHF1 PLAC8 ARHGAP15 ECEL1 SAA1 COL1A2 FRMPD2 NEURL1 PSMB8 CAT PADI2 ECM2 KLHDC8A SLC17A6 PACSIN1 OPN1SW RASAL3 TNR STAT4 CHD5 IGSF9 COL8A2 DENND2D BOK HOXB3 AOC3 NABP1 GNB3 DUSP2 LCP1 RRM2 RAC2 CAMK4 SAMD7 TMEM131L MAK FAM169A ATP2B3 GPR12 COL6A3 APOBEC3G ANPEP GRM5 KRT5 SPN GPR158 SAMD15 DLGAP5 GRK1 CTSG AMER3 ACACB ANKRD33B NGFR SAG GYG2 IRAG2 CLEC4F NEFH AQP4 EPB42 TNS4 RNF125 ARID5A NSG2 TRIM9 RUNX3 RETSAT CD52 RTBDN PDE6C ASTN1 DPYSL5 MASP2 MLXIPL PLAAT5 ATP13A4 TMEM237 ALB ZC3H12A CERKL NFAM1 FGB MYO3B RPH3A FGA FYB1 PRDM1 DRD1 ACAP1 TNMD CD6 PSD2 GPR37L1 PTPN13 MDGA2 EVI2B PDE6A CHIT1 EPSTI1 HBB PIK3R5 PLEK PLCH2 MFAP5 SRRM3 FABP1 GBP6 FABP7 LIPG PCP4L1 CAV1 TBC1D10C PKLR ASPM PCARE GPM6B IL16 IKBKE LVRN NCKAP1L ELF1 RPE65 KRT13 CD2 HOXB2 MYBPC1 PIWIL1 PRKAR2B BCL11B RBM38 LGALS1 RGR ASPA RGS2 PCOLCE2 MYO3A CACNA2D4 GPR85 ALAS2 FSTL5 COL17A1 ARR3 GBP5 IL1RN CD37 SERPINC1 NEFM MFNG CABP5 CEND1 LGALSL STX3 GPM6A IGSF11 ITK CTSW RASSF5 ABCG4 GMFG PTPRC UCP2 LAPTM5 PSD SCAMP5 ESPN SEC14L2 LHX2 CD69 GNG13 PCED1B ILDR2 SP110 SCD5 CRP MEGF10 MKI67 CSF2RB FUT3 RBP1 ATRNL1 SV2C KCNJ10 CHRNA3 LNP1 ITGAL OLFM3 CFAP47 IL2RA RIMS1 TRPM1 PEX5L GABRG3 COL4A1 AKR1C3 ZMYND19 BMP7 KRT1 ITIH3 CCN5 NETO1 FGR SLC19A3 ACSM5 AGTR1 APOB PDZK1IP1 HRG LRIT1 CLCA2 GPR37 LIME1 CAVIN1 CARD16 CD36 MYO7A FGG PDE6H FAIM2 MME CES1 PRTN3 RGS7 SYP DNAH2 RHOH FAH OMG COL12A1 TSC22D3 UNC13C DNER PCDH15 SCN4A RAD54B TAGLN3 BIRC3 SLC1A5 TRH BANK1 KCNJ9 DNAH17 WDR17 SOX8 SLC12A5 STAC2 BPIFB4 RHBDL3 CLMP CYTIP SNAP91 SERPINB5 BIN2 LAT PPM1E DNAJC6 KRT16 NRSN1 GHR FCGR3B CNGB1 AGXT ARL4D LTF MMP9 SHROOM2 TLCD5 LRTM1 DDC PRPH2 ARHGAP9 GNGT2 RRH FCN1 MS4A1 TCEAL5 MBNL3 VSX2 KYNU KCNH8 GABRG2 ZAP70 NR2E3 GNAT1 RELB COL3A1 TNFAIP8 ANXA1 LBHD1 CLEC2D PTPN7 RAX2 ATP8A2 DOK2 PTTG1 GPAM GUCY2D USH1C ELOVL4 BCL2A1 CCL5 PI3 LSP1 ADH1B SYT1 LAMP5 SORCS1 ENO2 RS1 LYPD3 MYT1 MYD88 GRAMD1B GPR183 ST6GALNAC2 IGLL5 VSTM2B PKD1L2 NEUROD4 ABCB11 STRA6 GJB2 PARP15 CDKN2C ADRB2 ALDOB PIK3CG ANKRD37 REG3A RAX SERPINB3 CDC20 UGT1A1 PRG2 THRSP PRTG DAPL1 SLC4A1 RHOG AURKB ADA CCDC136 H4C3 TCF7 NCF4 LAIR1 CYP4A11 NEFL SCNN1B LAD1 SLC16A6 PARVG MYBL2 GLB1L2 S100A4 FAM161A SBSPON STK26 STMN4 CA10 CMTM7 LTB GRM6 SLN C16orf54 SPINK1 APOL6 CELF3 ANKRD33 SLC39A12 SPRR2A CATSPER2 ACADL DSC3 IRF8 TRARG1 KCNJ13 SLITRK2 GIMAP7 SLITRK6 TRIM36 SCN1A TP63 IMPG1 TMEM215 EML5 SLC17A7 SIRPB1 EPHA5 RHO SLC24A1 KRT15 RD3 SKAP1 CRHBP HSD17B13 COL28A1 CRABP1 ARMC9 PENK LRRC4C STK35 ABCA4 CFAP91 SEZ6 CA1 MGLL MMD SRRM4 EHD2 RDH12 MIF OASL RPGRIP1 SV2B ANXA2 CST7 BICDL1 OTX2 GNAT2 DSG3 PLEKHG6 HKDC1 NRL KLF8 SLC1A7 RLBP1 ADAMTS2 GPR65 IL32 PRF1 CACNA1G AMBP GPD1 APCS CP CST1 PCK1 CDKN2B SLC24A2 TRPM3 GUCA1B COL15A1 ANO2 MUC21 PLK3 ABHD12B CASP1 SLC1A2 MEOX2 APOA2 IL2RG INA GRIA1 PAQR4 INS CYP3A5 SH2D1A KCNC1 FABP4 SEMA3G PRCD USH2A RBP7 AIPL1 SAMD9 CASP8 SLC24A4 AP3B2 COL5A2 GABRR1 LIPE GUCY2F SPTBN5 PRSS2 CIDEA IL10RA SPINK5 PLEKHB1 TCEAL2 SAA2 CLUL1 NCF2 CEBPA GLYAT PDC EML6 GAD1 ASIC2 CNTN4 STAT5A AHSP TIGD4 ABCA7 PTPN6 EYS PVALB RSKR CADPS LRTM2 MMP13 PCP4 CHRNA4 TMEM108 ITIH5 PROM1 ORM1 TYRP1 EPHA10 PPARG GPR179 C8A AHSG GABRG1 TENT5C CYB5R2 BUB1 TMEM145 ADRA2A CYP8B1 KCNV2 SPRR3 ELOVL2 ANGPTL2 MGARP RORB LOX MT3 STX11 CDH12 ADGRV1 CCSER1 UBAP1L CABP4 PTGER3 CD96 DNAH7 IRF1 HBA1 DGAT2 POSTN CRNN SRPX2 MTCL1 LAMA4 LOXL2 IGSF6 NLRP1 NXNL1 CD300LG KRT6C SP140L PTPRCAP TRAF3IP3 FN1 GABRA3 PI16 ATP1B2 OPN1LW RCVRN SELL PSMB9 RASSF2 SH3BGRL3 STXBP5L ARHGAP25 CHRNB2 ISG15 TULP1 GFAP CA2 CFAP65 IL7R PROC CPLX4 SIX3 CNGB3 LRIT2 LIMD2 CDKL2 RIMS2 IL2RB GABRE RAB41 DAPP1 KRT6A SERPINB13 BTNL9 PLIN4 PDE2A CNGA1 GUCA1A RP1L1 SLC6A6 PPFIA2 GZMA ANGPTL7 PIK3IP1 HCST CPLX3 GABRR2 LCK ONECUT2 CSF3R NRG3 LRRC8C BHMT2 CPA3 KLB CSPG5 ITGB7 KNG1 ST18 ABCG8 TIMP4 RBP4 COL2A1 PAK5 ADAMTS5 GRIK3 ROM1 CRX CALML3 MSI1 KCNJ15 LHFPL3 TAL1 MEGF11 SAMD11 CD3E ISG20 CD5 UGT1A9 RDH8 SSX2IP CD79A GSG1 KRT6B C4BPA PCBP3 CSF2RA DOK1 HBM MYT1L SLC6A14 CD3D CD28 FXYD5 TMEM196 CAMSAP1 OPCML DIRAS2 RDH10 ELSPBP1 SCD NEUROD1 GPIHBP1 HES1 PCBP4 ADAM12 MZB1 ANKRD36B CRTAC1 SPARC SELENBP1 ZNF385A CCDC80 FCMR SPRR1B IFIT2 DOCK11 SBSN COL4A3 B2M PLCD4 CCR7 SGIP1 COL22A1 MX2 FMN1 STEAP1 FNDC1 JAML CTSE CPNE6 DSCAM GYPC NECTIN4 MFAP3L KRT14 RBP3 IMPG2 PPP1R1A BEST1 DSCAML1 RAB3A PDE3B OLFM4 SLC4A5 CASZ1 NTNG2 SP100 FRMPD1 FZD4 FRZB VAT1L KRT76 ZNF385B SYNPR BPIFA1 PFKFB1 SH3GL2 CRB2 MAP2 TNFRSF25 BST1 CSTA KRT3 SULF1 PPEF2 PTGER4 PMEL LRIT3 TMC8 NR4A2 TMEM154 VSTM2A ATP6V1G2 TFAP2A HSH2D FBLN2 ZNF536 CTNNA2 NDC80 NLRC5 ADCY1 ANGPTL3 NPVF C8B GIMAP2 SNCB ICOS CTSS KCNC2 MAB21L1 HBA2 AIFM2 ARHGAP30 CALB1 CIDEC UNC80 MINAR1 CD53 SCEL NFE2 MPP4 TLCD3B HBD NFASC HCN1 LSAMP DOK6 SLC6A15 CD48 SCGB3A2 MYO1G PDE6G STK17A AMER2 HLA-F TFAP2B DLG4 WIF1 G0S2 COL1A1 EFR3B CCNB2 UNC119 CD248 FGD3 LEP BTK GNG3 AADAC MELK TRAT1 GNGT1 TOX3 SELPLG ITGB2 AREG LYZ GRIA2 TRIM21 IL27RA AKR1C2 ITIH1 LIX1 DGKA GNLY ACVR1C PDE6B TESPA1 CCDC181 SLAMF7 ESRRB DMBT1 SLC4A10 KRT4 HPCA HYDIN TOP2A CLVS2 FST IKZF3 IKZF1 EGF KANK4 CCDC13 GRIA4 ITGAX RP1 COL10A1 SASH3 FBP1
Column: ACEL-20-e13280-s008.xlsx-Table_S6_Related_to_Fig_S6-Unnamed_3
Caption: distribution of total counts among samples, which we used to remove low‐expressing samples (Figure **S1**)  Tables S1 and S12  Click here for additional data file

Paper: PMC7811842 (part 4 of 7)
